Paper: PMC6190895
Source: Rummagene, which extracts columns of genes from supplementary tables. Genes are given as human symbols even where the study used another organism, and not in the table's order.

Column: Data_Sheet_1.xls-Table_S9-Table_S9_Differently_expressed_genes_in_muscles_between_F1_progenies_and_controls
Caption: Supplementary Table **S1**  Click here for additional data file
Genes (43): ZIC1, INHBE, ZNF385A, FMOD, HLA-A, EXOC3L4, PCK2, RSPH14, COL11A1, HLA-G, PADI2, TNMD, COL12A1, SESN2, ARG2, EXTL1, USP18, ASNS, CSRP3, IRX5, FNDC1, CTXN3, INCA1, ANKRD1, EDIL3, TRIB3, GDF15, THBS1, APOL3, EGR1, DCXR, CYP1A1, PGA3, BGN, TNNC1, ATF5, SELE, GNAZ, CFHR2, ALDH1L2, LMOD2, PCDHB8, GARIN5A

Column: Data_Sheet_1.xls-Table_S10-Table_S10_Differently_expressed_genes_in_skins_between_F1_progenies_and_controls
Caption: Supplementary Table **S1**  Click here for additional data file
Genes (109): CILP2, PLXDC1, S100A4, PRSS23, ADIPOQ, CCL16, ISG20, TINAGL1, CAMKK2, BCL6, CLEC4G, S100A9, COL5A1, KRTAP10-9, SBDS, TSPEAR, GDPD2, SFXN3, LPL, CFHR2, KRTAP1-1, KRTAP3-3, IL20RA, SAA1, PCDHB8, AQP5, STK32A, SLC45A3, CLIC6, ADAMTSL1, BPI, AADACL3, KRTAP3-1, MATN4, IVD, APOL3, CCL20, H1-6, AXDND1, ALDH1A2, UGT1A1, LOC100996750, CADPS2, CHI3L2, DCLK1, LIMD1, KRTAP10-8, ANK2, FGFR4, SLC9A3, IL1R2, KRTAP4-11, PON3, FBN1, MUCL1, IL11RA, GLB1L3, GLDC, AQP3, GPRIN1, COL6A3, LDLRAD1, APOBEC3G, KRTAP10-11, MMP3, THBS2, AQP7, S100A12, SH2D5, EHD4, NPHS2, SAMD4A, CD33, FOS, CALHM6, CHAC1, S100A7, CRLF1, CYP1A1, PGLYRP1, CXXC1, KRTAP10-7, CCL24, RPL10, ULBP3, KRT4, DPYSL2, MMP1, TNFAIP6, WIF1, CA13, PAMR1, HMGCS2, NEFH, LYPD2, KRTAP2-1, SPINK7, ATF7IP2, MEDAG, AKR1C1, PI15, KRTAP10-12, S100A8, KRT8, PLAC8, GSTA1, GNLY, MYADM, FSTL1
